Paper: PMC8777202
Gene lists read by software from the paper's tables and supplementary files (Rummagene). Names were converted to human gene symbols, whatever the organism studied; row order is not kept.

Column: bloodBLD2021013531-suppl1.pdf-8-GOLD_2-4; bloodBLD2021013531-suppl1.pdf-9-GOLD_3-4; bloodBLD2021013531-suppl1.pdf-16-GOLD_2-4; bloodBLD2021013531-suppl1.pdf-17-GOLD_3-4; bloodBLD2021013531-suppl1.pdf-18-GENE; and 5 more
Caption: Click here for additional data file
Genes (9): TET2, JAK2, ASXL1, SRSF2, TP53, PPM1D, DNMT3A, SF3B1, GNAS

Column: bloodBLD2021013531-suppl1.pdf-27-Gene; 10.1182-2021013531_bloodbld2021013531-suppl1.pdf-27-Gene
Caption: Click here for additional data file
Genes (7): ASXL2, CALR, CBL, ASXL1, BCORL1, BCOR, BRCC3

Column: bloodBLD2021013531-suppl1.pdf-28-Gene; 10.1182-2021013531_bloodbld2021013531-suppl1.pdf-28-Gene
Caption: Click here for additional data file
Genes (7): CUX1, CSF3R, DNMT3A, CBL, CEBPA, CTCF, CREBBP

Column: bloodBLD2021013531-suppl1.pdf-44-Gene; 10.1182-2021013531_bloodbld2021013531-suppl1.pdf-44-Gene
Caption: Click here for additional data file
Genes (6): ETNK1, EZH2, EP300, EED, DNMT3A, ETV6

Column: bloodBLD2021013531-suppl1.pdf-45-Gene; 10.1182-2021013531_bloodbld2021013531-suppl1.pdf-45-Gene
Caption: Click here for additional data file
Genes (10): JAK2, IKZF1, IDH2, IKZF2, GATA2, IDH1, GNB1, EZH2, KDM6A, GNAS

Column: bloodBLD2021013531-suppl1.pdf-46-Gene; 10.1182-2021013531_bloodbld2021013531-suppl1.pdf-46-Gene
Caption: Click here for additional data file
Genes (8): PPM1D, MPL, NRAS, PDS5B, NF1, PHIP, KRAS, PHF6

Column: bloodBLD2021013531-suppl1.pdf-47-Gene; 10.1182-2021013531_bloodbld2021013531-suppl1.pdf-47-Gene
Caption: Click here for additional data file
Genes (13): SETBP1, PRPF8, SETDB1, PPM1D, PTEN, PTPN11, SETD2, SF3B1, SMC3, RUNX1, SRSF2, RAD21, SMC1A

Column: bloodBLD2021013531-suppl1.pdf-53-Gene; 10.1182-2021013531_bloodbld2021013531-suppl1.pdf-53-Gene
Caption: Click here for additional data file
Genes (5): ZRSR2, TET2, WT1, TP53, U2AF1
